Paper: PMC10702473
Source: Rummagene, which extracts columns of genes from supplementary tables. Genes are given as human symbols even where the study used another organism, and not in the table's order.

Column: jci-133-159181-s043.xlsx-S8E-Unnamed_0
Caption: Supporting data values
Genes (8): CD24 CD44 ITGA6 ITGB1 NANOG SNAI1 SNAI2 SOX2
